Gene lists read by software from the paper's tables and supplementary files (Rummagene). Names were converted to human gene symbols, whatever the organism studied; row order is not kept.

Genes (18): HDAC6, HDAC11, HDAC1, HDAC8, HDAC2, SIRT2, SIRT7, HDAC4, HDAC5, SIRT3, HDAC3, SIRT5, SIRT6, HDAC9, HDAC10, HDAC7, SIRT1, SIRT4
Column: v1.xml-Table_1-Gene_Name

Paper: PMC4306289
